Paper: PMC8037111
Source: Rummagene, which extracts columns of genes from supplementary tables. Genes are given as human symbols even where the study used another organism, and not in the table's order.

Column: ijms-22-03615.nxml--Symbol
Caption: metabolism, amino acid metabolism, and endoplasmic reticulum (ER) and oxidative stress (Table 1 and **Table 2**)  Effects of TMP on the proteins down-regulated by the high-fat dietC/BACO1DLDMup1CPS1Ces3bCes3aPDIHSPA5HYOU1PNPNME1GSTP1DDTTfFGAALDH6A1ALDH12A1
Genes (11): ACO1, ALDH6A1, CPS1, DDT, DLD, FGA, GSTP1, HSPA5, HYOU1, NME1, PNP
